Source: Rummagene, which extracts columns of genes from supplementary tables. Genes are given as human symbols even where the study used another organism, and not in the table's order.

Genes (344): ABCB1, ABCG2, ABLIM1, ACAD8, ACCS, ACE, ACSF3, ACSL5, ACTL6A, ADAM21, ADAM28, ADD3, ADGRF5, ADGRG6, ADGRL4, ADM, AFG2A, AIFM2, AIP, AKAP5, ALKBH5, AMDHD1, ANAPC11, ANGPT1, ANKRD31, ANKRD39, ANO5, AP5Z1, ARHGAP25, ARHGEF10, ARSB, ATP10D, ATP6V0A4, AURKB, BCO1, BDKRB2, BHMT, BHMT2, BLNK, BMPR1B, BZW1, C3AR1, CA5A, CACHD1, CALB1, CASQ1, CCDC190, CCDC3, CCDC68, CCDC97, CCNA1, CCR5, CCR6, CD180, CD38, CD84, CDC14A, CDCA8, CDCP1, CDH3, CENPW, CERK, CES2, CHL1, CHRNA5, CLDN10, CLK3, CLU, CLXN, COL11A1, COL11A2, COL14A1, COL19A1, COL25A1, CPM, CRHBP, CRYBA4, CRYZ, CSF3R, CSPG5, CTSZ, CX3CR1, CYP27A1, CYYR1, DERA, DES, DEXI, DHX38, DHX57, DIO2, DNM3, DPY19L3, DTNA, E2F4, ECM2, EGLN2, EHD3, ELK3, ELN, ELOVL2, EME1, EMP1, EPHX1, EPS8, ERBB4, FADS6, FAM114A1, FAM20B, FBN1, FEN1, FIGNL1, FNDC1, FNDC4, FOSB, FUT8, FZD10, GBA2, GDPD1, GHR, GJA1, GNB5, GNS, GPD1, GPR15, GPR17, GPR179, GRAMD2B, GRHPR, GRIK1, GSTZ1, GTF3C3, GULP1, HAGH, HAPLN1, HFE, HMBS, HSPB8, IGFBP2, ITGA6, ITGA7, ITGA8, ITGAX, JADE2, JAM2, KCNA1, KCNH8, KCNN1, KCNT1, KCTD16, KDM1A, KEL, KIAA0753, KIF17, KLHL21, LAMA1, LAMA3, LAMP1, LANCL1, LDB3, LHFPL6, LRIG3, LRRC8C, LTBP2, LYPD6, LZTS1, MAOA, MAP3K5, MAPK1IP1L, MEAK7, MED11, MEST, MGAT4C, MLPH, MOV10L1, MPEG1, MRI1, MRPL34, MSN, MST1R, MTTP, MYH13, MYH3, MYO3A, MYO7A, NCAN, NCCRP1, NFYC, NHS, NHSL1, NIPAL1, NLRP14, NOD1, NPNT, NSMCE1, NT5E, NUPR1, OASL, OCLN, OOEP, P2RY12, P2RY2, P3H1, PAG1, PAK3, PAQR5, PCBP3, PCSK5, PCYOX1L, PCYT1A, PDE4A, PDE6B, PDGFRA, PDZRN4, PFKP, PGAP1, PGM2, PHYH, PIEZO2, PIK3C2A, PIK3CG, PISD, PITPNC1, PKNOX1, PLEKHG1, PLPPR1, PLSCR4, PNMA6A, PNPLA4, PODXL, POLG, POLN, POPDC1, POSTN, PPA2, PPM1M, PPP1R13B, PPP2R1B, PREX2, PTK2B, PTPDC1, PTPRG, PTPRZ1, PYGL, QDPR, RAB3C, RANBP3, RANBP3L, RCCD1, RETSAT, RGR, RGS17, RGS20, RHBDL3, RHOBTB3, RILPL1, RNF157, RPUSD1, RSPO2, SART1, SCG3, SCN11A, SEC23A, SEL1L3, SEMA3G, SERPINB9, SERPINE1, SFRP4, SH3BGRL3, SHE, SLC18B1, SLC19A3, SLC25A28, SLC25A48, SLC25A6, SLC35B1, SLC39A8, SLC44A5, SLC6A1, SLC7A10, SLC7A11, SLC9B2, SLCO1A2, SLCO2A1, SLCO2B1, SMAD1, SMARCA1, SMIM3, SNAI3, SNAP29, SNCAIP, SOCS3, SOX6, SPARCL1, SQLE, STK17A, STK32A, STMND1, STPG1, SUCLG2, SUN2, SUPT5H, SUSD1, SYCE1, SYNM, SYTL5, TBC1D5, TCF23, TDRD12, TEK, TENM1, TFAP4, THEM4, TIMP3, TIPARP, TKTL1, TLR1, TM4SF18, TMEM47, TMEM98, TMOD2, TNFSF10, TOM1, TPD52L2, TRIB2, TRIM36, TRPM3, TTR, TXNDC15, VAT1L, VCAM1, VHL, VIP, VSIR, VSX2, WNT8B, XAB2, XPC, ZBTB12, ZDBF2, ZDHHC15, ZNF366, ZNF471, ZNHIT1, ZSCAN25
Column: pone.0274591.s014.docx-0-Gene_ID
Caption: to DESeq2, 430 differentially expressed transcripts were identified between wolves and dogs (Fig 5a; **S7 Table**)  Differentially expressed transcripts in wolf vs. dog.Complete list of differentially expressed transcripts in dogs when compared to wolves, identified using non-filtered datasets, and those that got removed (red) within the highest 10% of intra-condition variation, as well as those added (green) as differentially expressed across selected filtered datasets (97th, 95th, and 90th percentiles). The correspondent annotated gene ID, log2FC values and p-values are provided.(DOCX)  Click here for additional data file

Paper: PMC9498955
